Source: Rummagene, which extracts columns of genes from supplementary tables. Genes are given as human symbols even where the study used another organism, and not in the table's order.

Genes (720): AADAC, ABCA1, ABRACL, ACSL4, ADAMTS9, AK6, AKR1A1, ALDH1A3, ALDOA, ALKBH7, ALOX5AP, ANKRD28, ANP32B, ANXA2, ANXA3, AP1S1, AP2S1, APOA1, APOC1, APOL2, APRT, AQP3, ARAP2, AREG, ARF6, ARHGAP23, ARID5B, ARL4A, ARL6IP1, ARPC1B, ARPC2, ARPC5L, ASPHD1, ATOX1, ATP13A3, ATP2B1, ATP5F1D, ATP5F1E, ATP5MC2, ATP5ME, ATP5MF, ATP5MG, ATP5MJ, ATP5MK, ATP6V0E1, B2M, B4GALT1, B4GALT5, BACE1, BACH1, BAX, BBLN, BCL3, BDKRB1, BICC1, BMP2, BNC1, BNC2, BTF3, BTF3L4, BYSL, C19orf33, C19orf53, C1QA, C1QB, C1QC, C1orf162, C2, C3, C4orf33, CA12, CABYR, CADM3, CALB2, CAPG, CASP2, CASP4, CBX3, CCDC25, CCDC71L, CCDC80, CCL7, CCNG1, CCNYL1, CD200, CD47, CD55, CD7, CD74, CDH2, CDK5RAP2, CENPW, CFB, CFI, CHI3L1, CHP1, CIB1, CISD1, CITED4, CKS2, CLDN1, CLDN15, CLIC3, CLNS1A, CLTC, CNIH1, CNIH4, CNKSR3, COL1A1, COL3A1, COL5A2, COMMD6, COTL1, COX17, COX4I1, COX6B1, COX7B, COX7C, CPA4, CPXM1, CRABP2, CRB2, CRIP1, CRLS1, CTDNEP1, CTNNAL1, CTTN, CUTA, CXADR, CXCL6, CYB5A, CYBA, CYP27A1, CYRIB, DAB2, DAPK1, DCBLD2, DDX21, DECR1, DHCR24, DKK1, DMKN, DPYSL3, DSC3, DSG2, DSP, DUSP23, DUSP4, DUSP6, DYNLT1, EBPL, ECT2, EEF1A1, EEF1B2, EEF1D, EEF1G, EFNA1, EFNB2, EIF1AY, EIF3A, EIF3E, EIF3M, EIF4EBP1, ELOB, ELOC, ELOVL5, EMB, EMP3, ENO1, ENY2, EPGN, EPHB6, ERGIC3, ERP29, ERRFI1, EVA1C, F2RL1, FAAP20, FABP4, FABP5, FAM110C, FAM174C, FAM20A, FAU, FBL, FBXO2, FCER1G, FDCSP, FDXR, FGG, FIS1, FKBP11, FKBP1A, FLNB, FLNC, FMO1, FOXC1, FST, FTH1, FTL, FXYD5, GABARAP, GALNT1, GALNT9, GAP43, GAPDH, GAS1, GATA6, GCHFR, GCLM, GCSH, GFPT2, GGCT, GIPC2, GJA1, GMFB, GMPPA, GMPR, GNG11, GNG5, GOLM1, GPD1, GPX1, GPX4, GSTK1, GTF2I, GTF3C6, GUK1, GYPC, HAS1, HDAC2, HDLBP, HEG1, HIF1A, HIGD2A, HINT1, HK2, HLA-A, HLA-B, HLA-DMA, HLA-DPA1, HLA-DPB1, HLA-DQA1, HLA-DQB1, HLA-DRA, HLA-DRB1, HLA-DRB5, HLA-F, HMGN1, HMGN3, HNRNPA1, HNRNPAB, HOOK1, HP, HPCAL1, HRH1, HS2ST1, HSD17B6, HSPD1, HSPE1, IER5, IFI16, IFI27, IFI30, IFITM1, IFITM3, IFT25, IGBP1, IGFBP1, IGFBP3, IGFBP4, IGFL2, IL18, IL1R1, IL1RAP, IL20, IL6ST, ILF2, ISOC2, ITLN1, JPT1, KCNK1, KDELR3, KDR, KIF21A, KLF16, KLF5, KLK11, KLK8, KPNA2, KRT10, KRT18, KRT19, KRT5, KRT8, KTN1, LAP3, LDHA, LDHB, LETM1, LGALS1, LGALS2, LHFPL2, LRATD2, LRP2, LRRC59, LSM5, LSR, LXN, LY6E, LY96, LYZ, MAF, MAN2B1, MAP4K4, MARCHF3, MARCKSL1, MARCO, MARS2, MAST4, MCUB, MDK, MEDAG, MEIS2, MELTF, MEST, METAP2, METRN, METTL4, MFAP2, MFSD2A, MGARP, MGAT4B, MGST1, MICOS10, MIF, MMD, MPHOSPH6, MPST, MRPL11, MRPL12, MRPL14, MRPL23, MRPL36, MRPL41, MRPL51, MRPS21, MRPS33, MRTO4, MSANTD3, MSLN, MST1, MT1E, MT1F, MT1G, MT1H, MT1X, MT2A, MTCH2, MUC16, MYL6B, MYRF, MZT2A, MZT2B, NACA2, NAMPT, NAP1L1, NCOA7, NDUFA1, NDUFA11, NDUFA13, NDUFA3, NDUFA7, NDUFAF8, NDUFB11, NDUFB2, NDUFB5, NECTIN3, NENF, NHERF1, NHP2, NICOL1, NME1, NMI, NNMT, NOAZFP, NONO, NOP10, NOP16, NPC2, NPM1, NQO1, NSG1, NUCLEOLIN, OCIAD2, ODC1, OGN, OLA1, OSR1, OST4, OSTC, PABPC1, PAFAH1B3, PAIP1, PAPPA, PCBP2, PDLIM4, PDPN, PDXK, PDZK1IP1, PFDN5, PFN1, PGLS, PGM2, PHGDH, PHLDA2, PHPT1, PIM1, PKM, PKP2, PLA2G12A, PLA2G2A, PLAAT3, PLAAT4, PLIN2, PLOD2, PLSCR1, PODXL, POLD4, POLR2I, POLR2L, POMP, PPA1, PPA2, PPDPF, PPIB, PPIL1, PPP1R14B, PPP1R15B, PRDX3, PRDX5, PRDX6, PRG4, PRKCI, PROCR, PRSS23, PSMA2, PSMB8, PSMB9, PSME2, PTGER3, PTGFRN, PTGIS, PTGS1, PTMA, PTPRF, PTRHD1, PTTG1, PYCARD, RAB13, RAB31, RAB7B, RACK1, RAI1, RAMP2, RARRES1, RBBP8, RBP1, RBP4, RDH10, REC8, RGS10, RGS17, RGS4, RMDN1, RNF145, RNF149, RPA3, RPL10, RPL10A, RPL11, RPL12, RPL13, RPL13A, RPL14, RPL15, RPL17, RPL18, RPL18A, RPL19, RPL21, RPL22, RPL22L1, RPL23, RPL23A, RPL24, RPL26, RPL27, RPL27A, RPL28, RPL29, RPL3, RPL30, RPL31, RPL32, RPL34, RPL35, RPL35A, RPL36, RPL36A, RPL36AL, RPL37, RPL37A, RPL38, RPL39, RPL4, RPL41, RPL5, RPL6, RPL7, RPL7A, RPL8, RPL9, RPLP0, RPLP1, RPLP2, RPS10, RPS11, RPS12, RPS13, RPS14, RPS15, RPS15A, RPS16, RPS17, RPS18, RPS19, RPS2, RPS20, RPS21, RPS23, RPS24, RPS25, RPS27, RPS27A, RPS27L, RPS28, RPS29, RPS3, RPS3A, RPS4X, RPS4Y1, RPS5, RPS6, RPS7, RPS8, RPS9, RPSA, RPSA2, RRP1, S100A10, S100A11, S100A16, S100A6, SAT1, SCAND1, SCO2, SCP2, SDC4, SEC11A, SEC61B, SEC61G, SELENOH, SEPTIN1, SERF2, SERP1, SERPINA1, SERPINB2, SERPINB4, SERPINE1, SET, SF3B5, SGK1, SH3BGRL3, SH3BP5, SH3GLB1, SIPA1L2, SLC12A8, SLC16A1, SLC18B1, SLC20A1, SLC25A6, SLC39A8, SLC7A8, SLIRP, SLPI, SMOX, SNRPD1, SNRPD2, SNRPE, SNRPF, SNRPG, SOD2, SPARC, SPSB1, SPTSSA, SQOR, SRP19, SSR4, ST3GAL5, STAP2, STAT1, STEAP1, STMN1, STMP1, STXBP2, SUB1, SULF1, SULF2, SYCE1L, SYNCRIP, TAF10, TBCA, TCEAL2, TCEAL9, TCTN1, TFPI2, TFRC, TGFB1, TGIF1, TGM1, THBS2, TIMM13, TIMM17A, TIMM8B, TIMM9, TIMP1, TJP2, TM4SF1, TMA7, TMED3, TMEM132A, TMEM134, TMEM141, TMEM14B, TMEM14C, TMEM160, TMEM165, TMEM176A, TMEM219, TMEM256, TMEM258, TMEM70, TMEM91, TMEM98, TMOD3, TMSB10, TMSB4X, TNFRSF12A, TNFRSF21, TNFSF13B, TNFSF14, TNNT1, TOMM22, TOMM5, TOMM7, TP53I3, TPBG, TPI1, TPM3, TPT1, TRAF4, TRAPPC1, TRAPPC2L, TRAPPC5, TRAPPC6A, TRIR, TSPO, TSTD1, TUBA1C, TUBB2A, TUBB3, TXN, TXNDC17, TXNL4B, TYMP, TYROBP, UAP1, UBA52, UBE2D1, UBE2L3, UBE2L6, UBE2S, UBL5, UBXN2B, UGCG, UGDH, UGP2, UPK1B, UPK3B, UQCR11, UQCRB, UQCRH, UQCRQ, UROD, UROS, UXT, VAMP8, VAPA, VCAM1, VTN, WARS1, WFDC2, WIPF1, WT1, WWC1, YWHAE, ZMAT3, ZNF593, ZNHIT1
Column: NIHMS1624031-supplement-1624031_Supp_Tab4.xlsx-Cluster_33-Mesothelial
Caption: SCN7A and glutamate receptor GRIA1 suggest alveolar fibroblasts are excitable cells with glutamatergic input (**Supplementary Table 4**)

Genes (326): ACAP1, ADAM19, ADAM28, ADK, AFF3, AIDA, ANAPC16, ARHGAP24, ARHGAP45, ARID5B, ATP2A3, ATP6V1G1, BACH2, BANK1, BCAS4, BCL11A, BCL7A, BIN1, BIRC3, BLCAP, BLK, BLNK, BLOC1S2, BTG1, BTLA, CALHM6, CAMK1D, CAMK2D, CCDC32, CCDC50, CCR7, CD180, CD19, CD200, CD22, CD24, CD37, CD40, CD52, CD72, CD74, CD79A, CD79B, CDCA7L, CHCHD10, CHMP7, CHPT1, CIAO2A, CLEC2D, CLMB, CNFN, CORO1A, CXCR4, CXCR5, CXXC5, CYB561A3, CYBC1, CYSLTR1, DAPP1, DCK, DRAM2, DUSP22, EAF2, EBF1, EEF1A1, EEF1B2, EEF1D, EEF1G, EEF2, EIF2S3, EIF3D, EIF3E, EIF3F, EIF3L, EIF4B, ELOVL5, ERP29, EVI2B, EZR, FAM3C, FAU, FCER2, FCGR2B, FCMR, FCRL1, FCRL2, FCRLA, FGD2, FOXP1, GAPT, GGA2, GLO1, GNB5, GNG7, GUCD1, HBB, HDAC1, HHEX, HINT1, HIP1R, HLA-DMA, HLA-DMB, HLA-DOA, HLA-DOB, HLA-DPB1, HLA-DQA1, HLA-DQA2, HLA-DQB2, HLA-DRA, HNRNPA1, HNRNPA1L2, HSH2D, HSPA4, HVCN1, ICA1L, ID3, IFT57, IKZF3, IL16, IL4R, IRF8, ISG20, ITSN2, KIAA0040, KLF2, KLHL5, LAPTM5, LBH, LIMD2, LMBRD1, LSM7, LTB, LUC7L3, LY86, MARCHF1, MARCKSL1, MBD4, MDM4, MEF2C, MS4A1, MYC, MYCBP2, NCF1, NCOA3, NFATC1, NIBAN3, NOP53, NPM1, NUP88, ORAI2, OSBPL10, P2RX5, P2RY10, P2RY8, PABPC1, PARP1, PAX5, PDLIM1, PKIG, PLAC8, PLCG2, PLEKHF2, PLPP5, PNISR, PNN, PNOC, POLD4, POU2AF1, POU2F2, PPM1K, PPP1CC, PPP1R14A, PPP3CC, PRKCB, PTPN6, PTPRCAP, QRSL1, RACK1, RALGPS2, RASGRP2, RASGRP3, RB1, RCSD1, RIPOR2, RNASE6, RPL10, RPL10A, RPL11, RPL12, RPL13, RPL13A, RPL14, RPL15, RPL17, RPL18, RPL18A, RPL19, RPL21, RPL22, RPL23, RPL23A, RPL26, RPL27, RPL27A, RPL28, RPL29, RPL3, RPL30, RPL31, RPL32, RPL34, RPL35, RPL35A, RPL36, RPL36A, RPL37, RPL37A, RPL38, RPL39, RPL4, RPL41, RPL5, RPL6, RPL7, RPL7A, RPL8, RPL9, RPLP0, RPLP1, RPLP2, RPS10, RPS11, RPS12, RPS13, RPS14, RPS15, RPS15A, RPS16, RPS17, RPS18, RPS19, RPS2, RPS20, RPS21, RPS23, RPS25, RPS27, RPS27A, RPS28, RPS29, RPS3, RPS3A, RPS4X, RPS5, RPS6, RPS7, RPS8, RPS9, RPSA, RPSA2, RRAS2, RUBCNL, SCIMP, SEC62, SEL1L3, SELENOF, SELL, SEMA4B, SEPTIN6, SESN1, SESTD1, SH3BP5, SHMT2, SMARCB1, SMC6, SMCHD1, SMDT1, SMIM14, SNX2, SNX22, SP100, SP110, SP140, SPIB, SRSF8, ST6GAL1, STAP1, STK17A, STMN3, STRBP, STX7, SWAP70, SYPL1, TAF1D, TBC1D10C, TBC1D22A, TCEA1, TCF4, TCL1A, TFEB, TLE1, TLR10, TMEM154, TMEM156, TMEM243, TMT1A, TNFAIP8, TNFRSF13B, TNFRSF13C, TNRC6B, TPD52, TRAF3IP3, TRAF5, TRIM13, TRIM38, TSPAN13, TSTD1, TXNIP, UBA52, UCP2, UPF2, VPREB3, YBX3, ZBTB20, ZCCHC7, ZNF581
Column: NIHMS1624031-supplement-1624031_Supp_Tab4.xlsx-Cluster_34-B
Caption: SCN7A and glutamate receptor GRIA1 suggest alveolar fibroblasts are excitable cells with glutamatergic input (**Supplementary Table 4**)

Genes (2337): AAGAB, AAMP, AAR2, AARS1, ABCA1, ABCB4, ABCB7, ABCB8, ABCD4, ABCE1, ABCF3, ABCG1, ABHD10, ABHD14B, ABHD15, ABI1, ACADM, ACBD3, ACBD6, ACD, ACIN1, ACO2, ACSF3, ACSL5, ACSS1, ACTR1B, ACTR3, ACYP1, ADAM10, ADAM17, ADAM19, ADAM28, ADARB1, ADAT1, ADD1, ADD3, ADK, ADPGK, ADPRM, AEN, AFDN, AFF1, AFF3, AFF4, AFG3L2, AFTPH, AGAP4, AGAP6, AGL, AGO2, AGO3, AGPS, AIDA, AIM2, AIMP1, AK3, AK9, AKAP10, AKAP11, AKAP8, AKAP9, AKIRIN1, AKR1B1, AKT1, ALAD, ALCAM, ALG12, ALG13, ALG2, ALG8, ALKBH5, AMBRA1, AMFR, AMPD3, ANAPC1, ANAPC16, ANAPC4, ANAPC5, ANAPC7, ANGPTL1, ANK3, ANKAR, ANKDD1A, ANKFY1, ANKIB1, ANKMY1, ANKRD10, ANKRD12, ANKRD13A, ANKRD17, ANKRD26, ANKRD27, ANKRD36, ANKRD36B, ANKRD40, ANKRD44, ANKRD49, ANKRD52, ANKRD54, ANKZF1, ANXA7, AP1B1, AP1G1, AP1G2, AP3B1, AP3D1, AP3M1, AP5M1, APBA3, APBB3, APC, APEX1, API5, APOBEC3F, APPBP2, APPL1, APPL2, ARAF, ARAP2, ARB2A, AREL1, ARF6, ARFGAP3, ARHGAP15, ARHGAP17, ARHGAP24, ARHGAP5, ARHGEF2, ARHGEF7, ARID1B, ARID2, ARID5B, ARIH1, ARK2N, ARL11, ARL14EP, ARL2BP, ARMC10, ARMC8, ARMH3, ARNT, ARRDC2, ARSB, ASB6, ASH1L, ASH2L, ASXL1, ASXL2, ATAD2B, ATAD5, ATF7IP, ATF7IP2, ATG13, ATG14, ATG2B, ATIC, ATM, ATMIN, ATOSA, ATP10D, ATP13A1, ATP2A3, ATP2B1, ATP5PO, ATP8A1, ATP8B1, ATP9B, ATPAF1, ATR, ATRN, ATRX, ATXN10, ATXN1L, ATXN2, ATXN2L, ATXN3, ATXN7L1, AUTS2, AVL9, AZIN1, B4GALT3, BACE2, BACH2, BAG5, BANK1, BAZ1B, BAZ2A, BBS4, BCAS4, BCCIP, BCL10, BCL11A, BCL2, BCL2L13, BCL6, BCL7A, BCOR, BECN1, BEND5, BET1, BET1L, BHLHE41, BICD1, BICRAL, BIRC3, BIRC6, BLCAP, BLK, BLNK, BLOC1S2, BLOC1S6, BLTP1, BLTP2, BMP2K, BMS1, BNIP2, BOD1, BPTF, BRAP, BRD7, BRI3BP, BRWD1, BRWD3, BTAF1, BTBD1, BTBD9, BTF3L4, BTK, BTLA, BTN2A2, BZW2, C11orf24, C12orf42, C18orf32, C19orf12, C19orf25, C1GALT1, C1QBP, C22orf39, C2CD3, C5orf15, C5orf24, C6orf89, C8orf33, CAB39, CALCOCO1, CALCOCO2, CALHM6, CALR, CAMK1D, CAMK2D, CAND1, CAPN1, CAPN7, CAPRIN1, CAPRIN2, CAPZA2, CARD11, CARMIL1, CARMIL2, CARNS1, CARS2, CASK, CAT, CBFA2T2, CBFB, CBLL1, CBX1, CBX5, CBX7, CC2D1A, CCAR1, CCDC14, CCDC141, CCDC174, CCDC200, CCDC32, CCDC50, CCDC6, CCDC66, CCDC85B, CCDC88C, CCDC92, CCDC97, CCNC, CCNDBP1, CCNG1, CCNG2, CCNK, CCNQ, CCNT2, CCR6, CCR7, CCS, CCT5, CCT8, CD180, CD19, CD200, CD22, CD24, CD27, CD37, CD38, CD40, CD47, CD52, CD72, CD74, CD79A, CD79B, CD81, CD82, CD83, CD84, CD86, CDC25B, CDC37, CDC40, CDC42BPB, CDCA7L, CDK13, CDK14, CDK16, CDK17, CDK5RAP1, CDK5RAP2, CDK9, CDKAL1, CDS2, CEBPZ, CELF1, CELSR1, CEMIP, CEMIP2, CENPC, CEP104, CEP120, CEP162, CEP164, CEP192, CEP290, CEP295, CEP350, CEP57, CEP68, CEP83, CEPT1, CERS4, CFAP97, CGGBP1, CHCHD7, CHD1L, CHD2, CHD4, CHD7, CHD8, CHD9, CHML, CHMP7, CHPT1, CHTOP, CIAO2A, CIITA, CILK1, CIPC, CIZ1, CKAP2, CKAP5, CLASP2, CLCC1, CLCF1, CLCN6, CLCN7, CLEC16A, CLEC17A, CLIC4, CLINT1, CLK4, CLMB, CLMN, CLNS1A, CLOCK, CLPB, CLPTM1, CLPX, CLSTN1, CMPK1, CMTM6, CMTR1, CNDP2, CNIH1, CNN2, CNNM4, CNOT1, CNOT10, CNOT7, CNOT8, CNPPD1, CNR2, CNTRL, COA1, COBLL1, COCH, COG2, COG4, COIL, COL19A1, COL4A3, COL4A4, COMMD10, COMMD2, COMMD3, COPA, COPB1, COPB2, COPS7A, COPS8, COQ8A, CORO1C, COX14, COX15, CPAP, CPED1, CPNE5, CPSF3, CPSF6, CPSF7, CR2, CRCP, CREB1, CREBBP, CREBL2, CREBRF, CRELD1, CRKL, CRLS1, CRTC1, CRY2, CRYZL1, CS, CSDE1, CSE1L, CSGALNACT1, CSNK1G3, CSNK2A1, CSTF1, CSTF3, CTBS, CTC1, CTCF, CTDSPL2, CTNND1, CTR9, CTSH, CUL3, CUL4B, CUL5, CWC27, CXCR4, CXCR5, CXXC5, CYB561A3, CYB5A, CYB5R3, CYFIP2, CYLD, CYP4V2, CYREN, CYSLTR1, DAPP1, DARS1, DAZAP1, DBF4, DBNL, DBT, DCAF1, DCAF13, DCAF6, DCAF8, DCK, DCLRE1C, DCTD, DCTN1, DDB1, DDHD1, DDHD2, DDI2, DDX10, DDX11, DDX17, DDX18, DDX19B, DDX27, DDX39A, DDX3Y, DDX51, DDX54, DDX55, DDX6, DEF8, DEGS1, DELE1, DENND1B, DENND4A, DENND4B, DENND4C, DENND5B, DENR, DEPDC5, DFFA, DGKA, DGKD, DGLUCY, DHTKD1, DHX15, DHX29, DHX36, DHX38, DHX57, DHX8, DHX9, DIDO1, DIMT1, DIP2B, DIPK1A, DIPK2A, DIS3L, DLG1, DLGAP4, DMAC1, DMAC2L, DMTF1, DMXL1, DNAJC10, DNAJC16, DNAJC4, DNASE1, DNHD1, DNPH1, DOCK10, DOCK11, DOCK2, DOCK8, DOP1B, DPF2, DPH1, DPP8, DRAM2, DRG2, DSE, DTD1, DUS2, DUSP22, DVL2, DVL3, DYM, DYNC1H1, DYNC1I2, DYNC2I1, DYNC2I2, DYNLL2, DYRK2, DZIP3, E2F4, E2F5, EAF2, EBF1, EBNA1BP2, ECD, ECI1, EEA1, EEF2, EFCAB13, EFCAB14, EFHC1, EFL1, EFR3A, EHMT1, EIF1AY, EIF2AK1, EIF2AK3, EIF2B5, EIF2D, EIF2S1, EIF2S2, EIF2S3, EIF3C, EIF3D, EIF3L, EIF4A2, EIF4E, EIF4G2, EIF4G3, EIF4H, ELAC2, ELAVL1, ELF1, ELMO1, ELOA, ELOVL5, ELP2, EMC1, EMC8, EMG1, EML3, EMSY, ENDOD1, ENOPH1, ENTPD1, ENTPD6, EP400, EPB41, EPB41L2, EPM2AIP1, EPN1, EPRS1, EPS15, EPS15L1, EPSTI1, ERAL1, ERAP1, ERAP2, ERBIN, ERC1, ERCC3, ERCC6, ERGIC1, ERLEC1, ERP29, ERP44, ERV3-1, ERVK3-1, ESF1, ESYT1, ETNK1, EVL, EXOC1, EXOC2, EXOC4, EXOC5, EXOC6, EXOC8, EXOG, EXOSC10, EXOSC7, EXOSC8, EZH1, EZR, FAABTP, FAAP100, FADS3, FAF1, FAM117A, FAM117B, FAM13B, FAM168A, FAM177B, FAM193A, FAM204A, FAM219B, FAM220A, FAM222B, FAM228B, FAM3A, FAM3C, FAM43A, FAM53B, FAM76A, FAM76B, FAM78A, FAM91A1, FANCD2, FANCF, FANCL, FARP2, FARSA, FASTKD2, FBH1, FBXL12, FBXL3, FBXO11, FBXO21, FBXO22, FBXO42, FBXW11, FBXW2, FCER2, FCGR2B, FCGR2C, FCHO1, FCHSD1, FCHSD2, FCMR, FCRL1, FCRL2, FCRL3, FCRL5, FCRLA, FDFT1, FEM1B, FER, FERRY3, FGD2, FIG4, FIP1L1, FLI1, FLNB, FLOT2, FMNL3, FMR1, FN3KRP, FNBP4, FNDC3A, FOXO1, FOXP1, FOXRED1, FRYL, FTO, FUS, FUT8, FXN, FXR1, FYTTD1, G2E3, G3BP1, G6PC3, GAK, GALNT1, GALNT10, GALNT2, GALT, GANAB, GANC, GAPT, GAPVD1, GART, GBA2, GBF1, GBP4, GCFC2, GCN1, GDAP2, GDI2, GEMIN4, GFM1, GGA2, GINM1, GIT2, GLCCI1, GLE1, GLO1, GLS, GLUD1, GLYATL1B, GM2A, GMCL1, GMFB, GNA12, GNB1, GNB5, GNG5, GNG7, GNL2, GNL3L, GNPAT, GNPDA2, GOLGA2, GOLGA3, GOLGA8A, GOLGA8B, GOLM2, GOLT1B, GOSR2, GPALPP1, GPATCH11, GPATCH2L, GPBP1, GPR160, GPR174, GPS2, GRAMD1C, GRB2, GRIPAP1, GRK3, GRK5, GSAP, GSDMB, GSE1, GTF2F1, GTF2H1, GTF2I, GTF2IRD2B, GTF3C5, GTPBP1, GTPBP4, GUCD1, H1-2, H1-4, H2BC12, H3-5, H6PD, HACD2, HACL1, HADHA, HAUS5, HAUS6, HBS1L, HCFC1, HDAC1, HDAC3, HDAC5, HDAC6, HDAC7, HDAC9, HEATR1, HEATR5B, HEATR6, HECTD1, HECTD3, HECTD4, HELLS, HELQ, HELZ, HEMK1, HERC2, HERC3, HERC4, HERPUD1, HERPUD2, HEXD, HGS, HHEX, HIF1A, HIF1AN, HIP1R, HIVEP1, HLA-DRA, HLA-DRB5, HLTF, HMBOX1, HMCES, HMG20A, HMG20B, HMGA1, HMGN4, HNRNPAB, HNRNPC, HNRNPF, HNRNPK, HNRNPU, HP1BP3, HPRT1, HPS3, HPS4, HPS5, HS3ST1, HSD17B4, HSD17B7, HSDL2, HSH2D, HSP90AB1, HSPA4, HSPA9, HSPH1, HTRA2, HTT, HUWE1, HVCN1, HYCC1, IARS1, IARS2, ICE1, ICE2, IDH1, IER5, IFI16, IFIH1, IFIT2, IFNGR2, IFNLR1, IFRD2, IFT57, IGLL5, IGSF8, IKBKG, IKZF1, IKZF3, IKZF5, IL16, IL24, IL4R, IL7, ILF3, IMPDH2, INF2, ING5, INPP5B, INPP5F, INSIG1, INTS10, INTS14, INTS2, INTS6L, INTS8, INTS9, IPO5, IQCN, IRAG2, IRAK1, IRF4, IRF5, IRF8, IST1, ITFG1, ITFG2, ITGA4, ITGB7, ITPR1, ITSN2, IVD, JADE2, JAGN1, JAM3, JAZF1, JCHAIN, JKAMP, JMJD1C, JMJD8, KANSL2, KANSL3, KAT6A, KAT7, KCMF1, KCNG1, KCNN4, KDM2A, KDM2B, KDM3A, KDM3B, KDM4B, KDM4C, KDM5C, KDM5D, KDM6A, KHDC4, KHDRBS1, KHSRP, KIAA0040, KIAA0586, KIAA0930, KIAA1191, KIAA1328, KIAA2013, KIF20B, KIF22, KIFAP3, KLF10, KLF12, KLF9, KLHDC10, KLHDC3, KLHL14, KLHL24, KLHL5, KMO, KMT2A, KMT2D, KMT5B, KNTC1, KPNA1, KPNA3, KPNA5, KPNA6, KRABD5, KRI1, KRIT1, KRTCAP2, KYNU, L3HYPDH, L3MBTL2, L3MBTL3, LAMA5, LAPTM5, LARGE1, LARGE2, LARP1, LARP4B, LAS1L, LAT2, LATS1, LBH, LCN8, LCORL, LDB1, LEMD2, LEMD3, LGALS8, LGALS9, LHPP, LIG1, LIMD1, LIMD2, LIPA, LIX1, LMBRD1, LMBRD2, LNPEP, LOC102724594, LPCAT3, LPP, LRBA, LRCH1, LRCH3, LRCH4, LRIF1, LRIG2, LRP10, LRPPRC, LRRC37A, LRRC37A2, LRRC58, LRRC59, LRRK1, LSG1, LSM7, LSR, LTA4H, LTN1, LTV1, LUC7L, LY75, LY86, LY9, LYL1, LYN, LYPLA1, LYPLAL1, LYRM1, LYRM7, LYSMD2, LYST, MACF1, MACO1, MACROD2, MAF1, MAGED1, MAGT1, MALT1, MAN2B1, MANBA, MAP1S, MAP2K2, MAP3K1, MAP3K14, MAP3K4, MAP3K7, MAP4, MAP4K1, MAP4K2, MAP4K5, MAPK13, MAPK14, MAPK1IP1L, MAPK8IP3, MAPK9, MAPKBP1, MAPRE2, MARCHF1, MARCHF3, MARCHF7, MARCHF9, MARCKSL1, MARK2, MARK3, MAT2A, MAU2, MBD4, MBD5, MBNL2, MBNL3, MCCC2, MCM3, MCM3AP, MCM5, MCMBP, MCPH1, MCTP2, MCUR1, MDFIC, MDM4, MDN1, MED12, MED13, MED13L, MED29, MED4, MED6, MEF2A, MEF2C, MEN1, METAP1, METAP2, METTL14, METTL16, METTL17, METTL21A, METTL2B, METTL3, METTL8, MFF, MFSD6, MFSD8, MGA, MGAT5, MGME1, MGMT, MIA2, MIA3, MICAL1, MICAL3, MICOS10, MICU1, MICU2, MIEF1, MIGA1, MIOS, MITD1, MKLN1, MMGT1, MMS19, MMS22L, MNAT1, MOB3B, MOB4, MORC3, MORF4L2, MPRIP, MRE11, MRPL1, MRPL42, MRPL49, MRPS16, MRPS18C, MRPS25, MRPS26, MRPS27, MRRF, MRS2, MRTFB, MRTO4, MS4A1, MSH3, MSI2, MT-ND5, MTAP, MTCL2, MTERF4, MTF1, MTFR1L, MTG1, MTHFD1, MTHFR, MTIF2, MTM1, MTMR1, MTMR10, MTMR14, MTMR4, MTOR, MTPN, MTRR, MTSS1, MTX2, MUS81, MVB12A, MX1, MYBBP1A, MYC, MYCBP, MYCBP2, MYNN, MYO15B, MYO1C, MYO1E, MYSM1, MZB1, N4BP2, N4BP2L1, NAA15, NAA25, NAA50, NAE1, NAPG, NAT10, NAXD, NBPF1, NBPF10, NBPF11, NBPF12, NBPF14, NBPF15, NBPF20, NBPF8, NCAPD3, NCBP1, NCBP2, NCF1, NCK2, NCKAP1L, NCOA2, NCOA3, NCOA5, NCOA6, NCOR1, NCSTN, NDRG3, NDUFA5, NDUFA9, NDUFAF6, NDUFB8, NDUFC2, NEK1, NEK6, NEK8, NEK9, NELFB, NELFCD, NEMF, NFATC1, NFATC3, NFE2L1, NFKB1, NFKB2, NFKBID, NFX1, NFYB, NFYC, NGLY1, NHLRC2, NHLRC3, NHP2, NIBAN3, NIN, NIPA2, NIPAL2, NIPSNAP2, NIPSNAP3B, NKAP, NOAZFP, NOC3L, NOD1, NOL11, NOL6, NOLC1, NONO, NOP53, NOTCH1, NOTCH2, NPAT, NPIPB2, NR3C1, NRAS, NRF1, NRIP1, NSD1, NSD2, NSD3, NSL1, NSMAF, NSMCE4A, NSUN5, NT5C, NT5C2, NT5C3A, NT5C3B, NT5DC1, NUAK2, NUDCD3, NUDT22, NUMA1, NUMB, NUP133, NUP153, NUP155, NUP160, NUP188, NUP210, NUP88, NVL, NXT1, OARD1, OAS1, OAS2, OCIAD1, ODC1, ODF2L, ODR4, OFD1, OGDH, OGFOD1, OLA1, OMA1, OPA1, OPA3, OPN3, ORAI2, ORC2, ORC4, OSBP, OSBPL10, OSBPL2, OSBPL3, OSBPL9, OSER1, OSTM1, OTUD4, OXCT1, OXR1, P2RX5, P2RY10, P4HA1, PACS1, PAF1, PAFAH1B1, PAICS, PAIP1, PAIP2B, PAN2, PANK3, PAOX, PAPOLA, PAPOLG, PAPSS1, PARP1, PARP12, PARP14, PARP15, PARP6, PATJ, PATL2, PAWR, PAX5, PAXBP1, PBRM1, PCDH9, PCF11, PCIF1, PCMTD1, PCNP, PCNX4, PCYOX1, PDCD11, PDCD2, PDCD4, PDCD6IP, PDE4B, PDE4D, PDE4DIP, PDE7A, PDE8A, PDK3, PDLIM1, PDP1, PDS5A, PEAK1, PEDS1, PELP1, PEX1, PEX11B, PEX16, PEX2, PEX3, PGGT1B, PGRMC2, PHACTR1, PHACTR4, PHC1, PHC3, PHF12, PHF21A, PHF3, PHF6, PHIP, PHKB, PHTF2, PI4KA, PI4KB, PIAS1, PIBF1, PIGG, PIGL, PIGM, PIGS, PIK3AP1, PIK3C2B, PIK3CA, PIK3CG, PIKFYVE, PIM2, PIM3, PIN4, PIP4K2C, PITHD1, PITPNB, PITPNM1, PKIG, PKN2, PLAC8, PLCG1, PLCG2, PLD4, PLEKHA2, PLEKHF2, PLEKHG1, PLEKHJ1, PLOD3, PLPP5, PLRG1, PMAIP1, PNISR, PNN, PNOC, PNPLA8, PNRC1, PNRC2, POGK, POGZ, POLD2, POLD4, POLDIP3, POLE3, POLH, POLM, POLR1C, POLR2D, POLR2J2, POLR3C, POLRMT, POMT1, POU2AF1, POU2F1, POU2F2, PPCS, PPFIBP2, PPHLN1, PPID, PPIH, PPIL2, PPIP5K2, PPM1B, PPM1K, PPP1CC, PPP1R16B, PPP1R8, PPP3CA, PPP3CC, PPP4R3A, PPP4R3B, PPP5C, PPP6C, PPRC1, PPTC7, PRCP, PRDM2, PRDM4, PRELID3B, PREPL, PRKAA1, PRKAB1, PRKAR1A, PRKCB, PRKCE, PRKD2, PRKD3, PRKDC, PRKRA, PRKX, PRMT1, PRNP, PRP4K, PRPF38A, PRPS1, PRPS2, PRPSAP1, PRR14L, PSIP1, PSMD3, PSME3, PSME3IP1, PSME4, PSPC1, PTBP1, PTCD2, PTCD3, PTGES2, PTGR3, PTK2, PTK2B, PTOV1, PTPN1, PTPN23, PTPN6, PTPRJ, PTPRO, PUM1, PUM2, PUS7L, PWP1, PWWP2A, PXK, PYGB, PYGO2, PYROXD1, QRICH1, QRSL1, QSOX2, R3HDM1, RAB11FIP4, RAB14, RAB1B, RAB30, RAB3GAP1, RAB5A, RAB6A, RAB8A, RABEP1, RABEP2, RABGGTB, RACK1, RAD1, RAD21, RAD50, RAD51B, RAD9A, RALGAPB, RALGPS1, RALGPS2, RANBP10, RANBP2, RANBP9, RANGAP1, RAP2C, RAPGEF1, RASA2, RASAL3, RASGRP2, RASGRP3, RAVER1, RB1, RBBP4, RBBP6, RBBP7, RBFA, RBIS, RBM12, RBM15, RBM22, RBM26, RBM34, RBM38, RBM41, RBM4B, RBM5, RBM6, RBMX, RBMX2, RC3H1, RCL1, RCN2, RCSD1, RDH11, RDH14, RECQL, REEP3, REL, RELA, RELB, RELT, REPIN1, REV3L, REXO1, RFTN1, RFWD3, RFX3, RFX5, RFX7, RFXANK, RHBDD1, RHBDF2, RHOBTB2, RHOF, RHOH, RHOQ, RIC1, RIC3, RIF1, RIGI, RIOK2, RIOK3, RIPK2, RIPOR1, RIPOR2, RIPOR3, RLF, RMC1, RMDN1, RMND5A, RMND5B, RNASE6, RNASEH2B, RNASET2, RNF10, RNF111, RNF114, RNF135, RNF141, RNF170, RNF19A, RNF26, RNF38, RNF4, RNF41, RNFT1, RNGTT, RNMT, ROCK2, RP9, RPAIN, RPAP3, RPL15, RPL18, RPL22L1, RPL8, RPLP0, RPN1, RPP30, RPRD1A, RPRD2, RPS23, RPS26, RPS5, RPS6KA5, RPSA2, RPUSD3, RRAGB, RRAGC, RRAS2, RREB1, RRP15, RSAD1, RSL1D1, RSPRY1, RSRP1, RTCB, RTTN, RUBCN, RUBCNL, RUFY2, RUFY3, RUNDC1, RYK, S100PBP, S1PR1, SACM1L, SAFB, SAFB2, SAMD8, SAMD9L, SAMM50, SAP130, SASH3, SAV1, SBF2, SBNO1, SCAF11, SCAF4, SCAF8, SCAI, SCFD1, SCIMP, SCLT1, SCPEP1, SCRN1, SCYL1, SCYL2, SDAD1, SDK2, SDR39U1, SEC16A, SEC23A, SEC23IP, SEC24B, SEC24C, SEC31A, SEC62, SECISBP2L, SEH1L, SEL1L3, SELENOF, SELL, SEMA4B, SENP6, SEPHS2, SEPSECS, SEPTIN6, SERTAD3, SESN1, SESN3, SESTD1, SETBP1, SETD2, SETD3, SETD5, SETDB1, SETDB2, SETX, SF3B1, SF3B3, SFPQ, SFSWAP, SFT2D2, SGSM2, SH2B2, SH2D3C, SH3BGRL, SHISA8, SHISAL2A, SHMT2, SHOC2, SHPRH, SIAH1, SIAH2, SIDT1, SIDT2, SIGLEC10, SIGLEC14, SIK3, SIMC1, SIN3A, SIPA1, SIPA1L1, SIPA1L3, SIRT1, SKAP2, SKIC3, SKIL, SKP2, SLAMF1, SLC12A2, SLC12A6, SLC15A2, SLC16A4, SLC16A7, SLC17A9, SLC18B1, SLC20A2, SLC23A2, SLC24A1, SLC25A1, SLC25A38, SLC25A39, SLC25A42, SLC25A46, SLC2A1, SLC30A4, SLC30A9, SLC35A3, SLC35B2, SLC35E3, SLC35F5, SLC37A1, SLC38A1, SLC38A11, SLC39A10, SLC44A2, SLC4A7, SLC50A1, SLC5A6, SLC61A1, SLC7A6, SLC9A7, SMAD3, SMAD4, SMAD5, SMAGP, SMAP2, SMARCA2, SMARCA5, SMARCAD1, SMARCC2, SMARCD1, SMARCD2, SMARCE1, SMC1A, SMC5, SMC6, SMCHD1, SMG1, SMG9, SMIM14, SMPD2, SMPD4, SMYD2, SNAP23, SND1, SNF8, SNN, SNRNP25, SNRNP27, SNRPA, SNRPN, SNW1, SNX1, SNX10, SNX11, SNX14, SNX17, SNX19, SNX2, SNX22, SNX25, SNX29, SNX3, SNX5, SNX8, SOS1, SP100, SP110, SP140, SP140L, SP4, SPART, SPATS2, SPDYE1, SPDYE3, SPDYE5, SPEN, SPG11, SPG21, SPIB, SPIDR, SPIN1, SPINT2, SPON1, SPOUT1, SPPL2A, SPPL2B, SPPL3, SPRING1, SPTBN1, SRCAP, SREBF2, SRP72, SRPRA, SRRM2, SRSF1, SRSF10, SRSF4, SRSF8, SRSF9, SSBP2, SSH2, SSR3, SSRP1, ST14, ST3GAL1, ST3GAL2, ST3GAL5, ST6GAL1, STAG3, STAMBP, STAP1, STARD7, STEAP1B, STIM1, STIM2, STK17A, STK26, STK40, STRADA, STRADB, STRBP, STRN, STT3A, STX12, STX7, STYX, SUCO, SUDS3, SUMF2, SUN1, SUPT16H, SUPT5H, SWAP70, SYK, SYMPK, SYNCRIP, SYNE3, SYNGR2, SYPL1, SYTL1, SYVN1, SZT2, TAB2, TADA1, TAF1, TAF10, TAF11, TAF1C, TAF1D, TAF2, TAF7, TAGAP, TANK, TAPT1, TARS3, TASL, TASOR, TASOR2, TASP1, TBC1D1, TBC1D13, TBC1D20, TBC1D22A, TBC1D5, TBC1D9, TBCK, TBK1, TCEANC2, TCERG1, TCF12, TCF3, TCF4, TCL1A, TCOF1, TCP11L2, TCTN1, TDP1, TECPR1, TELO2, TENT2, TENT5C, TERF2, TERF2IP, TFB1M, TFDP1, TFEB, TFEC, TFRC, TGDS, TGFB1, TGFBR2, TGIF2, THADA, THAP11, THAP12, THOC1, THOC2, THOC6, TIA1, TIFA, TKFC, TLE1, TLR10, TM2D1, TM7SF3, TM9SF2, TM9SF3, TMA16, TMBIM4, TMED8, TMEM106A, TMEM123, TMEM131, TMEM131L, TMEM154, TMEM156, TMEM165, TMEM175, TMEM203, TMEM209, TMEM222, TMEM243, TMEM245, TMEM260, TMEM263, TMEM38B, TMEM39B, TMEM41B, TMEM62, TMEM63A, TMF1, TMPO, TMT1A, TMX2, TNFAIP8, TNFRSF10A, TNFRSF10B, TNFRSF13B, TNFRSF13C, TNKS2, TNPO1, TNRC6C, TNS3, TOGARAM1, TOMM40, TOMM5, TOMM70, TOP2B, TOP6BL, TOPBP1, TOPORS, TOR1AIP1, TOR3A, TOX4, TP53, TP53BP2, TP53I11, TP53INP1, TPD52, TPGS2, TPST1, TRAF3, TRAF3IP2, TRAF3IP3, TRAF4, TRAF5, TRAF7, TRAK1, TRAK2, TRANK1, TRAPPC11, TRAPPC8, TRAPPC9, TRDMT1, TREML2, TRIB2, TRIM13, TRIM22, TRIM28, TRIM38, TRIM4, TRIM44, TRIM5, TRIM52, TRIO, TRIP11, TRIP4, TRMT1, TRMT10C, TRMT13, TRMT1L, TRMT2A, TRMT2B, TRMU, TRPM7, TRPT1, TRRAP, TRUB2, TSC1, TSC2, TSC22D2, TSEN2, TSLIG3C, TSNAX, TSPAN13, TSPAN3, TSPAN31, TSPAN33, TSPYL4, TSR2, TSTD2, TTC12, TTC13, TTC14, TTC17, TTC19, TTC21A, TTC31, TTC7A, TTC9C, TTL, TTLL5, TTN, TUBGCP3, TUBGCP6, TULP4, TUT4, TWF1, TXNIP, TYW1, U2AF2, U2SURP, UBA2, UBA3, UBA5, UBA6, UBA7, UBAP2L, UBE2E2, UBE2H, UBE2J1, UBE2O, UBE2W, UBE2Z, UBE3A, UBE3C, UBIAD1, UBL7, UBN2, UBR1, UBR5, UBTF, UCKL1, UCP2, UFL1, UFM1, UGCG, UHMK1, UHRF2, UMAD1, UNC119, UNC45A, UNC50, UNC93B1, UNK, UPF1, UPF2, UPF3A, UQCC2, URGCP, URI1, USF1, USF3, USO1, USP1, USP10, USP11, USP12, USP16, USP19, USP22, USP24, USP25, USP3, USP34, USP39, USP42, USP5, USP6NL, USP7, USP8, USP9X, USPL1, UTP18, UTP20, UTP23, UTP6, UTRN, UTY, UVRAG, UXT, VAMP1, VAT1, VAV2, VAV3, VCPIP1, VCPKMT, VEZF1, VGLL4, VHL, VIRMA, VMA22, VOPP1, VPREB3, VPS13A, VPS13B, VPS13C, VPS13D, VPS33A, VPS35, VPS36, VPS41, VPS51, VRK2, VTA1, WAPL, WARS1, WASHC2C, WASHC4, WASL, WBP11, WDFY1, WDFY4, WDR11, WDR26, WDR33, WDR36, WDR55, WDR59, WDR6, WDR70, WDR74, WDR75, WDR77, WEE1, WHAMM, WNK1, WNT16, WRAP73, WRNIP1, WWC3, XAB2, XIAP, XPO1, XPO4, XPR1, XRCC1, XRCC6, XRN1, XYLT2, YBX3, YDJC, YLPM1, YME1L1, YPEL2, YTHDF1, YTHDF3, YWHAZ, YY1AP1, ZBED5, ZBTB20, ZBTB24, ZBTB35, ZBTB7A, ZC2HC1A, ZC3H10, ZC3H12D, ZC3H14, ZC3H6, ZCCHC10, ZCCHC7, ZCCHC8, ZDHHC13, ZDHHC14, ZDHHC17, ZDHHC2, ZDHHC21, ZDHHC24, ZDHHC6, ZFAND1, ZFC3H1, ZFP36L1, ZFP90, ZFP91, ZFR, ZFYVE16, ZFYVE27, ZHX2, ZHX3, ZKSCAN1, ZMIZ2, ZMYM2, ZMYND11, ZMYND8, ZNF107, ZNF141, ZNF142, ZNF146, ZNF148, ZNF160, ZNF211, ZNF224, ZNF24, ZNF26, ZNF264, ZNF266, ZNF268, ZNF274, ZNF277, ZNF280D, ZNF292, ZNF302, ZNF317, ZNF318, ZNF326, ZNF335, ZNF33A, ZNF37A, ZNF383, ZNF395, ZNF407, ZNF428, ZNF430, ZNF431, ZNF439, ZNF451, ZNF460, ZNF512, ZNF518A, ZNF532, ZNF548, ZNF557, ZNF581, ZNF586, ZNF592, ZNF611, ZNF621, ZNF626, ZNF638, ZNF644, ZNF687, ZNF708, ZNF718, ZNF740, ZNF75A, ZNF76, ZNF766, ZNF770, ZNF789, ZNF791, ZNF800, ZNF814, ZNF821, ZNF827, ZNF83, ZNF860, ZNF875, ZNF92, ZNG1A, ZNG1B, ZNG1F, ZRANB2, ZSCAN18, ZSCAN30, ZYG11B
Column: NIHMS1624031-supplement-1624031_Supp_Tab4.xlsx-Cluster_34_SS2-B
Caption: SCN7A and glutamate receptor GRIA1 suggest alveolar fibroblasts are excitable cells with glutamatergic input (**Supplementary Table 4**)

Genes (428): A1BG, AARS1, ABCB9, ABHD14A, ACADVL, ACKR1, ADI1, ADIPOR1, ADTRP, AGA, AIG1, AKAP19, ALG14, ALG2, ALG5, ALKBH7, AMPD1, ANKRD28, ANKRD37, APOBEC3B, AQP3, ARF4, ARID5B, ARL1, ARSA, ATF4, ATOX1, ATRAID, AUP1, B4GALT1, B4GALT3, B4GALT7, BEX5, BIK, BIRC3, BLNK, BRSK1, BTG2, BUD23, C16orf54, C1GALT1C1, CADM1, CALR, CARMIL1, CAV1, CCDC167, CCDC32, CCPG1, CCR10, CD27, CD38, CD59, CD79A, CDK2AP2, CERCAM, CFL2, CFLAR, CHCHD10, CHID1, CHPF, CIRBP, CISD2, CITED2, CKAP4, CLMB, CLN6, CLPTM1L, CNPY2, COBLL1, COMMD3, COPE, COX5A, CREB3, CREB3L2, CRELD2, CRIP1, CSF2RB, CSGALNACT1, CST6, CTHRC1, CTSF, CTSH, CUTA, CYBA, CYTIP, DAD1, DDOST, DEPP1, DERL1, DERL2, DERL3, DIPK1A, DNAAF1, DNAJB11, DNAJB9, DNAJC1, DNAJC3, DNAJC4, DNPH1, DPP7, DRC9, DUSP26, DUSP5, E2F5, EAF2, EDEM1, EDEM2, EEF2, EIF1, EIF2AK3, EIF2AK4, ELL2, ERGIC2, ERGIC3, ERLEC1, ERP29, EZR, FAABTP, FAM174A, FAM3C, FBH1, FBXW7, FCRL5, FKBP11, FKBP2, FNDC3A, FNDC3B, FOXO3, GADD45A, GALNT2, GAS6, GLT8D1, GMPPB, GNG7, GNL3, GORASP2, GPR160, GSTP1, GYPC, H1-10, HAX1, HDLBP, HERPUD1, HID1, HINT1, HLA-DOB, HM13, HMCES, HSD17B8, HSH2D, HSP90B1, HSPA13, HSPA1B, HSPA5, HYI, HYOU1, ICAM2, ICAM3, IFI27L1, IFNAR1, IFNAR2, IGF1, IGLL1, IGLL5, IGSF8, IL2RG, IL5RA, IL6ST, INSR, ISCU, ISG20, ITGA8, ITGB7, ITM2C, JCHAIN, JMY, JSRP1, JTB, JUN, KCNA3, KDELR1, KDELR2, KDELR3, KLF10, KLF2, KLF6, KLHL5, KRT10, KRTCAP2, LAMP2, LAX1, LIME1, LMAN1, LMAN2, LMF1, LMTK3, LRP10, LRPAP1, LRRC59, LSR, LY9, LY96, MAGED1, MAL, MAN1A1, MANEA, MANF, MARCKS, MDK, MEI1, MESD, MGAT2, MIF, MLEC, MOXD1, MRPS31, MTERF4, MYDGF, MZB1, NANS, NAXE, NCLN, NCSTN, NDUFB11, NENF, NEU1, NME3, NUCB2, OGFOD3, ORMDL3, OS9, OST4, OSTC, P4HB, PABPC4, PAIP2B, PARM1, PBXIP1, PCMTD1, PDIA3, PDIA4, PDIA5, PDIA6, PDK1, PELI1, PERP, PGRMC2, PHGDH, PHPT1, PIM1, PIM2, PIP5K1B, PLA2G2D, PLP2, PLPP2, PLPP5, PMVK, PNOC, PODXL2, POU2AF1, PPIB, PRDM1, PRDX2, PRDX4, PRDX5, PREB, PRKCSH, PRMT1, PSAT1, PTCH2, QPCT, QPRT, QTRT1, RAB30, RAB9A, RABAC1, RALY, RAMP2, RASGRP3, RCN1, REEP5, RGCC, RHEB, RPL22L1, RPL36AL, RPLP0, RPLP1, RPN1, RPN2, RPS27L, RPS4X, RRBP1, SCARB2, SCGB3A2, SCNN1B, SDC1, SDF2L1, SDF4, SEC11C, SEC13, SEC14L1, SEC61A1, SEC61B, SEC61G, SEC62, SEC63, SEL1L, SEL1L3, SELENOK, SELENOM, SELENOS, SELENOT, SEMA4A, SERP1, SFTPA1, SFTPA2, SFTPB, SFTPC, SIK1, SIL1, SLAMF7, SLC17A9, SLC1A4, SLC22A17, SLC22A31, SLC25A4, SLC25A6, SLC35B1, SLC38A10, SLC38A5, SLC39A7, SLC44A1, SMARCB1, SMDT1, SMOC1, SMPDL3B, SND1, SPAG4, SPATS2, SPCS1, SPCS2, SPCS3, SPINT2, SRM, SRP54, SRPRA, SRPRB, SSR2, SSR3, SSR4, ST6GAL1, ST6GALNAC4, STX5, SUB1, SURF4, SVIP, SYNGR2, SYVN1, TAPBP, TAPBPL, TASL, TBCEL, TCN2, TECR, TENT5C, TIFA, TM4SF1, TM9SF1, TM9SF2, TMBIM6, TMCO1, TMED10, TMED2, TMED4, TMED5, TMED9, TMEM140, TMEM147, TMEM156, TMEM205, TMEM208, TMEM214, TMEM243, TMEM258, TMEM59, TMT1A, TNFRSF13B, TNFRSF17, TNFRSF18, TNFRSF4, TNIP1, TOP6BL, TOR3A, TP53INP1, TPD52, TRADD, TRAM1, TRAM2, TRIB1, TSC22D3, TSPAN3, TUBB2B, TXNDC11, TXNDC15, UAP1, UBC, UBE2J1, UFM1, UQCRQ, VCP, VKORC1, VOPP1, VPS37B, WDR45, WIPI1, WNT10A, XBP1, YIF1A, YIPF2, YIPF3, YPEL5, ZBP1, ZBTB38, ZC3H12A, ZFP36, ZNF706, ZNG1E, ZP3
Column: NIHMS1624031-supplement-1624031_Supp_Tab4.xlsx-Cluster_35-Plasma
Caption: SCN7A and glutamate receptor GRIA1 suggest alveolar fibroblasts are excitable cells with glutamatergic input (**Supplementary Table 4**)

Paper: PMC7704697 (part 17 of 30)
